Paper: PMC3351708
Source: Rummagene, which extracts columns of genes from supplementary tables. Genes are given as human symbols even where the study used another organism, and not in the table's order.

Column: 2045-3329-1-8.nxml--SW872
Genes (5): CD44, FGFR1, NT5E, PROM1, THY1
